Paper: PMC2970804
Gene lists read by software from the paper's tables and supplementary files (Rummagene). Names were converted to human gene symbols, whatever the organism studied; row order is not kept.

Column: 12014_2010_Article_9058.nxml--Protein
Caption: As shown in Tables 6 and **7**  Protein sources of urine peptides and standardized differential mean expression in indicated disease groups based on Student’s t testND/SAF vs. KDA1ATCOL1A1COL1A2COL3A1COL9A2FGAFGBUMOD
Genes (8): COL1A1 COL1A2 COL3A1 COL9A2 FGA FGB SERPINA1 UMOD
